Paper: PMC11970428
Gene lists read by software from the paper's tables and supplementary files (Rummagene). Names were converted to human gene symbols, whatever the organism studied; row order is not kept.

Column: ijn-20-3907.nxml-Table_1-Gene
Genes (7): TGFBR2, STAT3, BIRC5, BMI1, EPHA1, EGFL6, PCMT1

Column: ijn-20-3907.nxml-Table_3-CRISPR_Cas9_Target_Gene
Genes (10): FBN1, VASH2, CD276, ALDH1A1, ARID1A, CPT1A, RUNX1, SIK2, FABP4, EEF1D
